Paper: PMC10849551 (part 3 of 3)
Source: Rummagene, which extracts columns of genes from supplementary tables. Genes are given as human symbols even where the study used another organism, and not in the table's order.

Column: media-4.xlsx-outlier_cca1_2_genes-lu_GO
Genes (633): A3GALT2, AADAC, ABCB4, ABCC8, ABCG4, ABHD14B, ACAD11, ACE2, ACOX2, ACSM1, ACSM5, ADAM22, ADAMDEC1, ADCY2, ADCY8, ADORA1, AFMID, AGAP2, AGMO, AGR2, AGT, AGXT, AHI1, AIFM3, AJAP1, AJM1, AKAP6, AKR7A3, ALB, ALDH1B1, ALDOB, ALDOC, ALPI, AMER2, AMPH, ANG, ANK2, ANKRD13D, ANPEP, ANXA13, ANXA8L1, AOC1, AP1M2, APBA1, APBB1, APLP1, APOA2, APOA4, APOB, APOC1, APOL3, APOM, AQP4, AQP7, ARG2, ARHGAP20, ARHGAP44, ARHGEF4, ARHGEF9, ARMCX2, ARPP21, ASGR1, ASGR2, ASIC2, ASIC4, ASL, ASPG, ASPNAT, ASS1, ATP10B, ATP13A4, ATP1A2, ATP1B2, ATP6V0E2, AZGP1, B3GNT3, B4GALNT4, B4GALT2, BCL11A, BEND6, BRSK1, BSN, C1QL3, C4BPA, C4BPB, C5, C8G, C9, CA11, CA3, CACNA1A, CACNA1G, CACNB3, CACNB4, CADM3, CADPS, CAMK1G, CAMK2A, CAMKK1, CAMTA1, CARMIL2, CARMIL3, CASKIN1, CASZ1, CBARP, CBS, CCDC136, CCL24, CCL28, CCNB2, CD1D, CD36, CDA, CDC50B, CDH1, CDH17, CDH2, CEACAM1, CELSR3, CFI, CHD5, CHGB, CHL1, CHN1, CHST1, CHST10, CIDEC, CLCA1, CLCN4, CLDN15, CLDN3, CLDN7, CLIC5, CLIP3, CLSTN2, CLSTN3, CNKSR1, CNKSR2, CNN1, CNR1, CNTFR, CNTN1, CNTN2, CNTN4, CNTNAP1, COL18A1, CORO2B, CP, CPLX2, CPNE6, CPNE9, CRIP1, CRP, CSDC2, CSPG5, CTH, CTSC, CX3CL1, CYP1A1, CYP2E1, CYP46A1, CYP4B1, CYTIP, DAGLA, DCLK1, DES, DGKB, DGKG, DHRS4, DHTKD1, DISP2, DLG2, DLG4, DLGAP1, DMTN, DNAJC22, DNAJC6, DNASE1L3, DNM1, DPEP1, DPF1, DPP4, DPT, DPYSL4, DSP, DTNA, DUSP26, DZANK1, EFR3B, ELMOD1, ENHO, ENO2, ENPEP, EPCAM, EPDR1, EPHB1, EPHB6, EPHX2, ESRP1, ESRP2, ETNK2, F11, F2, F2RL1, F5, FABP2, FABP7, FADS6, FAH, FAIM2, FAM171B, FAM181B, FAM3B, FAM3D, FAT3, FBP1, FBXL16, FBXO41, FCGBP, FETUB, FGFR4, FGG, FGL1, FJX1, FMN2, FMO1, FMO3, FMO4, FMO5, FRMPD4, FRRS1L, FXYD7, GABBR1, GABBR2, GALNT16, GALNT17, GARNL3, GAS7, GATA4, GATA5, GCGR, GCH1, GGT7, GIPC2, GLDC, GLRB, GLYCTK, GNAO1, GNG3, GNMT, GPLD1, GPM6A, GPM6B, GPR162, GPR85, GPRASP2, GPRC5A, GPRC5B, GPSM1, GRIA3, GRIK4, GRIK5, GRIN1, GRM3, GRM7, GSTA1, GSTA3, GUCA2A, GUCA2B, GUCY2C, HAL, HAMP, HAP1, HECW1, HGFAC, HHLA2, HKDC1, HMGCS2, HNF1B, HOGA1, HP, HPGD, HPN, HPX, HSD11B1, HSD17B13, HYDIN, IGF1, IGF2BP2, IGFBP1, IGLON5, IGSF5, IGSF9, IGSF9B, IL22RA1, INAVA, INMT, IRF6, IYD, JCHAIN, JPH1, KCNA2, KCNA3, KCNAB2, KCNAB3, KCNC3, KCNC4, KCNH2, KCNH3, KCNMA1, KCNN2, KIAA0408, KIF3C, KLF4, KLF5, KNDC1, KRT18, KRT19, KRT20, KRT8, KYNU, L1CAM, LAD1, LAMP3, LARP6, LCAT, LGALS2, LGI1, LGI2, LGI3, LGI4, LHFPL4, LINGO1, LIPH, LMTK1, LPO, LRCH2, LRFN1, LRRC4, LRRC4B, LRRC73, LRRN1, LRRTM3, LRRTM4, MAG, MAGEE1, MAGEE2, MALL, MAOB, MAP1A, MAP1B, MAP2, MAP6, MAST1, MAT1A, MBP, MED12L, MEP1A, MGAM, MIGA1, MINAR2, MISP, MKI67, MLIP, MLLT11, MPP3, MS4A8, MST1R, MTARC1, MTCL1, MTCL3, MTUS2, MYB, MYO3B, MYPOP, MYRFL, MYZAP, NAALADL1, NACAD, NAP1L2, NAPB, NBEA, NCAM1, NCS1, NDRG4, NEFL, NEFM, NELL2, NEURL1, NEURL3, NFASC, NLGN3, NLRP6, NMNAT2, NOVA1, NPC1L1, NPTX1, NPTXR, NR5A2, NRCAM, NRGN, NRIP3, NRXN1, NSG1, NSG2, NTRK2, NTRK3, OLFM1, OLIG1, OSGIN1, OTUD7A, P4HTM, PANX2, PAQR8, PBLD, PCBD1, PCDH20, PCDH7, PCDH9, PCDHAC2, PCK1, PCSK2, PCSK6, PCYT1B, PDIA5, PDZD4, PDZK1, PEMT, PERP, PFKFB1, PFN2, PGLYRP2, PHACTR1, PHKG1, PHYHIPL, PIGR, PITPNM3, PLAC8, PLB1, PLCD4, PLCH2, PLEKHG6, PLP1, PLPPR2, PLPPR4, PLSCR1, PLXNA3, PLXNB3, PMP22, PNPLA3, PODXL2, PON1, PON3, PPFIA3, PPP1R14D, PPP1R9A, PPP2R2C, PRDM8, PRKAR1B, PRKCB, PROC, PRR15, PRR18, PRR36, PRRT1, PTK6, PTPN5, PTPRH, PTPRN, PTPRN2, PTPRZ1, PYCARD, PZP, RAB3A, RASEF, RASGRF1, RBM47, RBP4, RDH16, RELL2, RGN, RGS17, RGS7BP, RIMS2, RNF112, ROS1, RTN1, RTN2, RTP3, RYR2, SACK1E, SACS, SALL2, SARDH, SCG5, SCGB1A1, SCIN, SCN2A, SCN3A, SCN8A, SCRN1, SDCBP2, SDS, SEC14L3, SEC16B, SEMA3B, SEPTIN3, SEPTIN5, SERPINA6, SERPINA7, SERPIND1, SERPINF2, SEZ6L2, SFTPB, SFTPC, SFTPD, SGIP1, SGTB, SH2D4A, SH3GL2, SH3GL3, SHANK1, SHF, SHISA4, SHISA6, SHISA8, SHMT1, SI, SLC10A1, SLC12A5, SLC17A2, SLC1A3, SLC22A17, SLC22A2, SLC23A1, SLC25A47, SLC26A1, SLC26A3, SLC27A2, SLC27A5, SLC2A3, SLC2A9, SLC38A4, SLC39A5, SLC44A4, SLC45A1, SLC5A1, SLC67A1, SLC6A13, SLC6A14, SLC7A2, SLC8A3, SLC9A5, SLURP2, SNAP91, SNCA, SNURF, SORCS3, SOX2, SPARCL1, SPINT1, SPMAP2L, SPOCK2, SPRN, SPTB, SPTBN2, SPTBN4, SRGAP3, ST14, STK32C, STMN2, STRIP2, STXBP1, STXBP5L, STYK1, SULT2A1, SUSD4, SV2A, SYBU, SYN2, SYP, SYT1, SYT11, SYT5, SYT7, TDRKH, TF, THY1, TIAM1, TLCD2, TM4SF4, TMC4, TMCC2, TMEFF1, TMEFF2, TMEM132A, TMEM150B, TMEM35A, TMEM45B, TMEM59L, TMEM79, TMEM82, TMIGD1, TMOD2, TNK1, TPPP, TREH, TRIM31, TRIM46, TRIM9, TRNP1, TRPM3, TSPAN8, TSPOAP1, TSPYL4, TTC22, TTLL7, TTR, TUB, UGT1A9, VAMP1, VIL1, VSNL1, VTN, VWA5A, VWA5B2, WASF3, WNK2, WSCD2, ZCCHC18, ZFYVE28, ZG16, ZNF365

Column: media-4.xlsx-outlier_cca1_2_genes-hyp_GO
Genes (959): AADAT, ABCB11, ABCB4, ABCC2, ABCC8, ABCG4, ABHD14B, ACAD11, ACE2, ACOX2, ACSBG1, ACSL6, ACSM5, ACTL6B, ADAM11, ADAM22, ADAM23, ADCY1, ADCY2, ADCY8, ADCYAP1, ADCYAP1R1, ADD2, ADGRB1, ADGRB3, ADORA1, AGAP2, AGMAT, AGMO, AGT, AHI1, AHSG, AIFM3, AJAP1, AJM1, AK4, AK5, AKAP6, AKR7A3, ALB, ALDH1B1, ALDH8A1, ALDOB, ALDOC, ALPI, AMBP, AMER2, AMPH, ANG, ANK1, ANK2, ANKRD13D, ANKRD34B, ANKS1B, ANO3, ANPEP, ANXA8L1, AP3B2, APBA1, APBA2, APBB1, APC2, APLP1, APOA2, APOA4, APOB, APOC1, APOD, APOH, APOM, AQP4, AQP9, ARG2, ARHGAP20, ARHGAP44, ARHGEF4, ARHGEF9, ARMCX2, ARPP21, ASAH2, ASGR1, ASIC1, ASIC2, ASIC4, ASL, ASPDH, ASPG, ASPHD1, ASPHD2, ASPNAT, ASS1, ATP10B, ATP13A4, ATP13A5, ATP1A2, ATP1A3, ATP1B2, ATP2B2, ATP2B3, ATP6V0E2, AZGP1, B3GAT1, B4GALNT4, B4GALT2, BCAN, BCAT1, BCL11A, BEGAIN, BEND6, BHMT, BHMT2, BMERB1, BRINP1, BRINP3, BRSK1, BRSK2, BSN, C1QL3, C1QTNF4, C8G, CA10, CA11, CA3, CABP1, CABP7, CACNA1A, CACNA1B, CACNA1E, CACNA1G, CACNA2D2, CACNA2D3, CACNB3, CACNB4, CACNG2, CACNG3, CACNG7, CACNG8, CADM2, CADM3, CADPS, CALB2, CALN1, CALY, CAMK1G, CAMK2A, CAMK2B, CAMK4, CAMKK1, CAMKV, CAMTA1, CARMIL2, CARMIL3, CASKIN1, CASZ1, CBARP, CBLN1, CBLN4, CBS, CCDC136, CCNB2, CD36, CDA, CDH1, CDH18, CDH2, CDH20, CDH22, CDH7, CDH8, CDHR2, CDK5R1, CDK5R2, CELF3, CELF4, CELF5, CELSR3, CEND1, CERS1, CFI, CHD5, CHGA, CHGB, CHL1, CHN1, CHRNA4, CHRNB2, CHST1, CHST10, CIDEC, CLCN4, CLDN11, CLDN2, CLIC5, CLIP3, CLSTN2, CLSTN3, CLVS2, CMTM5, CNKSR2, CNNM1, CNR1, CNTFR, CNTN1, CNTN2, CNTN4, CNTN6, CNTNAP1, CNTNAP4, COL18A1, CORO2B, CPLX1, CPLX2, CPNE5, CPNE6, CPNE7, CPNE9, CPT1C, CREB3L3, CRHR1, CRIP1, CRMP1, CSDC2, CSMD3, CSPG5, CSRNP3, CTH, CTNNA2, CTNND2, CTSC, CX3CL1, CYP26A1, CYP2E1, CYP46A1, CYP4B1, DAGLA, DCLK1, DDX25, DES, DGKB, DGKG, DHRS4, DHTKD1, DIRAS1, DIRAS2, DISP2, DISP3, DLG2, DLG4, DLGAP1, DLGAP3, DMGDH, DMTN, DNAJC6, DNM1, DOC2B, DOCK3, DPF1, DPM2, DPYSL4, DPYSL5, DRP2, DSCAML1, DSP, DTNA, DUSP26, DYNC1I1, DZANK1, EDIL3, EFR3B, ELAVL2, ELAVL3, ELAVL4, ELFN2, ELMOD1, ELOVL2, ELOVL4, ENHO, ENO2, ENPEP, EPDR1, EPHA10, EPHA8, EPHB1, EPHB6, EPHX2, ERMN, ESRP2, ETNK2, ETNPPL, EXTL1, F12, F2, F5, F7, FABP7, FADS6, FAH, FAIM2, FAM107A, FAM131B, FAM135B, FAM163B, FAM171B, FAM181B, FAT3, FBLL1, FBXL16, FBXO2, FBXO41, FBXO44, FCGBP, FGB, FGF14, FGFR4, FJX1, FMN2, FMO3, FMO5, FNDC5, FRMPD1, FRMPD3, FRMPD4, FRRS1L, FSD1, FSTL5, FXYD7, GABBR1, GABBR2, GABRA1, GABRA2, GABRA3, GABRA4, GABRA5, GABRA6, GABRB1, GABRB2, GABRB3, GABRD, GABRG1, GABRG2, GAD1, GAD2, GAL3ST3, GALNT16, GALNT17, GALNT9, GAP43, GARNL3, GAS7, GC, GCGR, GCH1, GDAP1, GDAP1L1, GDF1, GFAP, GGT7, GIPC2, GJB1, GLDC, GLRB, GLYCTK, GNAO1, GNG13, GNG3, GNMT, GOLGA7B, GP1BB, GPA33, GPLD1, GPM6A, GPM6B, GPR12, GPR162, GPR37, GPR37L1, GPR85, GPRASP2, GPRC5B, GPRIN1, GPSM1, GRIA1, GRIA2, GRIA3, GRIA4, GRID2, GRIK1, GRIK2, GRIK3, GRIK4, GRIK5, GRIN1, GRIN2A, GRIN2B, GRM1, GRM2, GRM3, GRM4, GRM5, GRM7, GRM8, GSTA1, GSTA3, HAL, HAMP, HAP1, HAPLN2, HCN1, HCN2, HECW1, HEPACAM, HMGCS2, HNF1A, HOGA1, HP, HPCAL4, HPN, HPX, HRH3, HS3ST4, HSD11B1, HSD17B13, HTR2C, HTR5A, HYDIN, IGF1, IGF2BP2, IGFALS, IGFBP1, IGLON5, IGSF1, IGSF21, IGSF5, IGSF9, IGSF9B, INAVA, INHBE, INMT, INSYN1, IQSEC3, IRF6, ISLR2, ITIH1, ITIH2, JAKMIP2, JAKMIP3, JPH1, JPH3, JPH4, KCNA1, KCNA2, KCNA3, KCNA6, KCNAB1, KCNAB2, KCNAB3, KCNC1, KCNC2, KCNC3, KCNC4, KCND2, KCND3, KCNH2, KCNH3, KCNJ11, KCNJ3, KCNJ9, KCNK9, KCNMA1, KCNN2, KCNQ2, KCNQ3, KCNV1, KCTD4, KIAA0408, KIF3C, KIF5A, KIF5C, KIRREL3, KLF4, KLF5, KLHL34, KNDC1, KRT18, KRT222, KRT8, L1CAM, LAMP5, LARP6, LCAT, LCT, LGI1, LGI2, LGI3, LGI4, LHFPL4, LINGO1, LINGO3, LMTK1, LMTK3, LONRF2, LPO, LRCH2, LRFN1, LRFN5, LRRC4, LRRC4B, LRRC4C, LRRC7, LRRC73, LRRN1, LRRN2, LRRTM1, LRRTM2, LRRTM3, LRRTM4, LSAMP, MAG, MAGEE1, MAGEE2, MAGI2, MANEAL, MAOB, MAP1A, MAP1B, MAP2, MAP6, MAP6D1, MAP7D2, MAPK8IP2, MAST1, MBP, MED12L, MEGF10, MEP1A, MGAT5B, MIGA1, MINAR2, MISP, MKI67, MLC1, MLIP, MLLT11, MMD2, MOBP, MOG, MPP3, MPPED1, MST1R, MT3, MTARC1, MTCL1, MTCL3, MTUS2, MYB, MYO3B, MYPOP, MYT1, MYT1L, NAALADL1, NACAD, NALCN, NAP1L2, NAPB, NBEA, NCAM1, NCAM2, NCAN, NCS1, NDRG4, NDST3, NECAB1, NECAB2, NEFH, NEFL, NEFM, NELL2, NETO1, NEURL1, NEUROD1, NEUROD6, NFASC, NKX6-2, NLGN1, NLGN3, NMNAT2, NOVA1, NPTX1, NPTXR, NRCAM, NRG3, NRGN, NRIP3, NRN1, NRSN1, NRSN2, NRXN1, NRXN3, NSG1, NSG2, NTM, NTRK2, NTRK3, NTSR2, NUDT10, NXPH1, NXPH3, OGDHL, OLFM1, OLFM2, OLFM3, OLIG1, OLIG2, OMG, ONECUT1, OPALIN, OPCML, OPRL1, OSBP2, OTUD7A, P4HTM, PACSIN1, PAK3, PAK5, PANX2, PAQR8, PCBD1, PCDH10, PCDH20, PCDH7, PCDH9, PCDHAC2, PCK1, PCNX2, PCSK2, PCSK6, PCYT1B, PDIA5, PDZD4, PDZD7, PDZK1, PEMT, PERP, PEX5L, PFN2, PHACTR1, PHACTR3, PHF24, PHKG1, PHYHIP, PHYHIPL, PIANP, PIPOX, PITPNM3, PLB1, PLCD4, PLCH2, PLEKHG6, PLP1, PLPPR2, PLPPR4, PLXNA3, PLXNB3, PMP22, PNCK, PNMA8B, PNPLA3, PODXL2, PON3, PPFIA2, PPFIA3, PPFIA4, PPP1R17, PPP1R3G, PPP1R9A, PPP2R2B, PPP2R2C, PRDM8, PRKAR1B, PRKCB, PRKCG, PRLR, PRMT8, PRR18, PRR36, PRRT1, PRRT2, PRRT3, PSD2, PTGDS, PTK6, PTPN5, PTPRH, PTPRN, PTPRN2, PTPRT, PTPRZ1, PVALB, PYCARD, RAB33A, RAB3A, RAB3C, RALYL, RASD2, RASGRF1, RBFOX1, RBFOX3, RBM47, RBP4, RDH16, REEP2, RELL2, RGN, RGS17, RGS20, RGS7, RGS7BP, RGS8, RIMBP2, RIMS1, RIMS2, RIMS3, RNF112, RNF182, RPH3A, RPS6KL1, RTN1, RTN2, RTN4R, RUNDC3A, RYR2, S100B, SAA4, SACS, SALL1, SALL2, SAMD14, SARDH, SCG2, SCG3, SCG5, SCIN, SCN1A, SCN2A, SCN2B, SCN3A, SCN4B, SCN8A, SCRG1, SCRN1, SDCBP2, SDS, SEC16B, SEMA3B, SEPTIN3, SEPTIN5, SERPINA6, SERPINA7, SERPINC1, SERPIND1, SERPINF2, SEZ6, SEZ6L, SEZ6L2, SFTPC, SGIP1, SGTB, SH3GL2, SH3GL3, SHANK1, SHC3, SHF, SHISA4, SHISA6, SHISA8, SHMT1, SI, SLC10A1, SLC12A5, SLC13A4, SLC17A6, SLC17A7, SLC1A2, SLC1A3, SLC1A6, SLC22A17, SLC22A2, SLC23A1, SLC24A2, SLC25A18, SLC25A47, SLC26A1, SLC26A3, SLC27A2, SLC27A5, SLC29A4, SLC2A3, SLC2A9, SLC32A1, SLC38A3, SLC38A4, SLC39A12, SLC39A5, SLC45A1, SLC47A1, SLC4A10, SLC5A1, SLC6A1, SLC6A11, SLC6A13, SLC6A15, SLC6A17, SLC7A14, SLC7A2, SLC8A2, SLC8A3, SLC9A5, SLCO1C1, SLIT1, SLITRK1, SLITRK2, SLITRK3, SLITRK5, SLURP2, SNAP25, SNAP91, SNCA, SNCB, SNPH, SNURF, SORCS3, SOX10, SOX2, SOX8, SPARCL1, SPHKAP, SPINT1, SPMAP2L, SPOCK1, SPOCK2, SPOCK3, SPP2, SPRN, SPTB, SPTBN2, SPTBN4, SRCIN1, SRGAP3, SRPK3, SRRM3, SRRM4, ST14, ST18, STAC2, STK32C, STMN2, STMN3, STMN4, STRIP2, STXBP1, STXBP5L, STYK1, SULT1B1, SULT4A1, SUSD4, SV2A, SV2B, SVOP, SYBU, SYN1, SYN2, SYNPR, SYP, SYT1, SYT11, SYT12, SYT13, SYT4, SYT5, SYT6, SYT7, TAGLN3, TCEAL3, TCEAL5, TCERG1L, TDRKH, TENM2, TF, THRSP, THY1, TIAM1, TLCD3B, TMC4, TMCC2, TMEFF1, TMEFF2, TMEM130, TMEM132A, TMEM145, TMEM150B, TMEM151B, TMEM179, TMEM25, TMEM271, TMEM35A, TMEM59L, TMEM63C, TMEM79, TMEM82, TMOD2, TNR, TPPP, TREH, TRHDE, TRIM46, TRIM9, TRNP1, TRPM3, TSPAN8, TSPOAP1, TSPYL4, TTBK1, TTLL7, TTPA, TTR, TTYH1, TUB, UBE2QL1, UCHL1, UGT1A9, UNC13A, UNC13C, UNC5D, UNC79, UNC80, UPB1, UROC1, USP29, VAMP1, VGF, VSNL1, VSTM2B, VSTM2L, VTN, VWA5A, VWA5B2, WASF3, WNK2, WSCD2, ZCCHC18, ZDHHC22, ZFYVE28, ZIC1, ZIC2, ZIC5, ZNF365, ZNF483, ZNF536, ZNF804A

Column: media-4.xlsx-outlier_cca1_2_genes-liv_GO
Genes (489): A1BG, AADAC, AADAT, ABCB11, ABCB4, ABCC2, ABCG5, ABCG8, ABHD14B, ACAD11, ACE2, ACMSD, ACOT12, ACOX2, ACSL6, ACSM1, ACSM5, ACTL6B, ADAM11, ADAM23, ADCY1, ADH4, ADH6, ADORA1, ADTRP, AFMID, AGAP2, AGMAT, AGMO, AGT, AGXT, AGXT2, AHSG, AIFM3, AK4, AKR1B10, AKR1D1, AKR7A3, ALB, ALDH1B1, ALDH8A1, ALDOB, ALDOC, AMBP, AMDHD1, ANG, ANGPTL3, ANKRD13D, ANKS4B, ANPEP, ANXA13, ANXA8L1, APBA2, APBB1, APCS, APLP1, APOA2, APOA4, APOA5, APOB, APOC1, APOC2, APOC3, APOH, APOL3, APOM, AQP8, AQP9, ARHGAP44, ARHGEF4, ARHGEF9, ASGR1, ASGR2, ASL, ASPDH, ASPG, ASS1, ATP1A2, ATP2B2, ATP6V0E2, AZGP1, B3GAT1, BCO1, BHMT, BHMT2, BRSK1, BSN, BTNL2, C4BPA, C4BPB, C5, C8A, C8G, C9, CA3, CA5A, CABP1, CACNA1G, CAMKK1, CARMIL2, CARMIL3, CASZ1, CBARP, CBS, CCL16, CCL24, CD1D, CD36, CDA, CDC50B, CDH1, CDH2, CEACAM1, CELSR3, CFI, CGAS, CHD5, CHST1, CIDEC, CLCN4, CLDN15, CLDN2, CLDN3, CLDN7, CLIP3, CNTFR, COL18A1, CORO2B, CP, CPB2, CPN1, CPS1, CREB3L3, CRIP1, CRP, CTH, CTSC, CYP1A1, CYP1A2, CYP26A1, CYP2E1, CYP4B1, CYP7A1, CYP8B1, CYTIP, DES, DHRS4, DHTKD1, DIO1, DLG4, DMGDH, DNAJC22, DNASE1L3, DNM1, DPEP1, DPP4, DPYS, DRP2, DSP, DZANK1, EFR3B, ELOVL2, ENPEP, ENTPD8, EPCAM, EPHB6, EPHX2, ESRP2, ETNK2, ETNPPL, F10, F11, F12, F13B, F2, F5, F7, F9, FABP1, FABP2, FABP7, FADS6, FAH, FAM3B, FBP1, FBXL16, FCGBP, FETUB, FGA, FGB, FGFR4, FGG, FGL1, FMO1, FMO3, FMO4, FMO5, FNDC5, FTCD, FXYD7, GABBR1, GARNL3, GATA4, GC, GCGR, GCH1, GIMD1, GJB1, GLDC, GLOD5, GLYAT, GLYCTK, GNMT, GOLT1A, GPLD1, GPM6A, GPRASP2, GPSM1, GRIA3, GSTA1, GSTA3, GUCA2B, HAAO, HABP2, HAL, HAMP, HAO1, HAO2, HGD, HGFAC, HJV, HMGCS2, HNF1A, HNF1B, HNF4A, HNF4G, HOGA1, HP, HPD, HPGD, HPN, HPX, HRG, HSD11B1, HSD17B13, HSD17B2, HSD17B6, HSD3B1, IDO2, IGF1, IGF2BP2, IGFALS, IGFBP1, IGSF5, IHH, INHBC, INHBE, INMT, INSYN1, IRF6, ITIH1, ITIH2, ITIH4, IYD, JCHAIN, KCNC3, KCNN2, KIF3C, KLF4, KLF5, KMO, KRT18, KRT19, KRT8, KYNU, LCAT, LEAP2, LGALS2, LINGO1, LIPC, LMTK1, LRRN1, MAG, MAGEE1, MAGEE2, MAOB, MAP1A, MAP1B, MAST1, MAT1A, MBL2, MBP, MGAM, MKI67, MLLT11, MMD2, MOGAT3, MST1R, MTARC1, MTTP, MYO3B, MYZAP, NAALADL1, NAGS, NAP1L2, NAPB, NBEA, NELL2, NLRP6, NR0B2, NR1H4, NR1I2, NR5A2, NRN1, NRXN1, NSG1, NTRK2, OGDHL, OLFM1, OLFM2, ONECUT1, ORM1, OSBP2, OSGIN1, OTC, OTUD7A, P4HTM, PAH, PANX2, PAQR8, PBLD, PCBD1, PCDHGB1, PCK1, PCSK6, PCSK9, PDIA5, PDZD4, PDZK1, PEMT, PERP, PFKFB1, PFN2, PGLYRP2, PIGR, PIPOX, PKLR, PLA2G12B, PLAC8, PLCH2, PLEKHG6, PLG, PLP1, PLPPR2, PLSCR1, PNPLA3, PON1, PON3, PPFIA3, PPP1R3G, PRKCB, PRLR, PROC, PRODH2, PROZ, PTGDS, PTPRN2, PYCARD, PZP, QPRT, RAB3A, RBM47, RBP4, RDH16, RELL2, RGN, RTN2, RTP3, RUNDC3A, SAA4, SACS, SALL1, SARDH, SCN8A, SDS, SEC16B, SEPTIN3, SERPINA11, SERPINA4, SERPINA6, SERPINA7, SERPINC1, SERPIND1, SERPINF2, SH2D4A, SHANK1, SHF, SHMT1, SI, SLC10A1, SLC13A4, SLC15A1, SLC17A1, SLC17A2, SLC17A4, SLC18A1, SLC1A2, SLC22A1, SLC22A17, SLC22A2, SLC23A1, SLC25A47, SLC26A1, SLC27A2, SLC27A5, SLC2A2, SLC2A9, SLC38A3, SLC38A4, SLC39A5, SLC47A1, SLC5A1, SLC5A4, SLC67A1, SLC6A13, SLC7A2, SMLR1, SNAP91, SNURF, SOAT2, SPARCL1, SPHKAP, SPINT1, SPOCK2, SPP2, SPTBN2, SPTBN4, SRCIN1, SRD5A2, ST14, STMN2, STXBP1, SULT1B1, SULT2A1, SUN3, SYP, SYT11, TAT, TCEA3, TDO2, TDRKH, TF, THRSP, THSD7B, THY1, TLCD2, TM4SF4, TM4SF5, TMC4, TMCC2, TMEM132A, TMEM25, TMEM59L, TMEM79, TMEM82, TMPRSS6, TREH, TRNP1, TSPAN8, TTC36, TTPA, TTR, UGT1A9, UGT2A3, UGT2B17, UGT2B7, UGT3A2, ULBP1, UNC93A, UPB1, UPP2, URAD, UROC1, USP29, VAMP1, VTN, VWA5B2, XKR9, ZCCHC18

Column: media-4.xlsx-cca_wgcna_outlers-ACSM5
Genes (52): AGXT, AHSG, ALB, AMBP, ANG, APOA5, APOH, APOL3, ASS1, C8A, CADM3, CD74, CLCN4, CLDN1, CPS1, CYP2E1, CYTIP, DPT, ETNPPL, F10, F9, FMO3, GATM, GC, HAMP, HAO1, HPD, HPX, HRG, HSD17B13, IGFBP1, ITIH2, JCHAIN, LGALS9, NEURL3, NSG2, OLIG1, PAH, PLAC8, POSTN, PTN, PYCARD, ROS1, SDS, SEC14L3, SERPINA11, SERPIND1, SLC25A47, TAT, TDO2, TESC, UGT8

Column: media-4.xlsx-wgcna_cca_cool_genes-JCHAIN
Genes (32): ACSM5, AGXT, AHSG, ALB, AMBP, APOA5, APOH, C8A, CADM3, CLCN4, CPS1, ETNPPL, F10, F9, GATM, GC, HAMP, HAO1, HPD, HPX, IGFBP1, ITIH2, NSG2, OLIG1, PAH, PTN, SERPINA11, SERPIND1, TAT, TDO2, TESC, UGT8
